Gene lists read by software from the paper's tables and supplementary files (Rummagene). Names were converted to human gene symbols, whatever the organism studied; row order is not kept.

Genes (7): APOB BCL2 LAMP5 NAV1 NRIP1 PAK5 TRPM3
Column: 1752-0509-5-S2-S13.nxml--gene
Caption: total 50 variants associated with highLDLhighTG and 15 are located in six genes (PAK7, C20orf10**3**)  Genetic variants associated with highLDLhighTGPAK7C20orf103NRIP1BCL2TRPM3NAV1APOB

Paper: PMC3287479
